Source: Rummagene, which extracts columns of genes from supplementary tables. Genes are given as human symbols even where the study used another organism, and not in the table's order.

Genes (1438): AAGAB AARS1 AASS ABCA1 ABCA12 ABCA2 ABCA3 ABCA4 ABCB1 ABCC8 ABCF2 ABL1 ABLIM3 ABR ACACA ACACB ACAN ACAP3 ACE ACIN1 ACSL1 ACTN2 ADAM12 ADAM19 ADAMTS10 ADAMTS16 ADAMTS17 ADAMTS18 ADAMTS2 ADAMTS6 ADAMTS8 ADAMTS9 ADAMTSL1 ADAMTSL3 ADCY5 ADCY9 ADGRA3 ADGRB2 ADGRB3 ADGRF5 ADGRG1 ADGRG6 ADGRL1 ADGRL2 ADGRL3 ADGRV1 ADNP ADNP2 AFAP1 AFDN AFF1 AFF2 AFF4 AFTPH AGAP1 AGBL5 AGRN AGTPBP1 AHCTF1 AHDC1 AHNAK AHNAK2 AHR AK9 AKAP11 AKAP12 AKAP13 AKAP17A AKAP6 AKAP9 AKNA ALK ALKBH8 ALMS1 ALPK3 ALS2 AMPH AMY2B ANAPC4 ANK1 ANK2 ANK3 ANKHD1-EIF4EBP3 ANKRD11 ANKRD12 ANKRD17 ANKRD24 ANKRD50 ANKS1A ANKS3 ANOS1 AP1G1 AP3B1 AP3D1 AP4E1 APBB1 APC APLP2 APOB ARAP1 ARAP2 ARAP3 ARFGEF1 ARFGEF2 ARFGEF3 ARHGAP17 ARHGAP21 ARHGAP29 ARHGAP31 ARHGAP32 ARHGAP35 ARHGAP5 ARHGEF10 ARHGEF10L ARHGEF11 ARHGEF12 ARHGEF17 ARHGEF18 ARHGEF40 ARHGEF7 ARID1A ARID1B ARID2 ARID4A ARID4B ARID5B ARNT2 ASAP1 ASH1L ASPM ASTN1 ASTN2 ASXL3 ATAD2 ATAD5 ATF7IP ATF7IP2 ATG2A ATG2B ATM ATN1 ATP11B ATP11C ATP2A3 ATP2B4 ATP2C1 ATP6V0A1 ATP7A ATP8B1 ATP8B2 ATR ATRN ATRNL1 ATRX ATXN2 ATXN2L ATXN7L1 AXIN1 BAIAP2L1 BARD1 BAZ1A BAZ1B BAZ2A BAZ2B BCL9 BCOR BDP1 BIRC6 BLTP1 BLTP2 BLTP3A BLTP3B BMPR2 BMS1 BNC1 BNC2 BOC BPTF BRD2 BRD4 BRF1 BRPF3 BRWD1 BSN BTAF1 C10orf71 C2CD3 C3 C5 CABIN1 CACHD1 CACNA1C CACNA1D CACNA1E CACNA1F CACNA1H CACNA1I CACNA1S CACNA2D2 CAD CADPS CAMSAP1 CAMSAP2 CAMTA1 CAMTA2 CAND1 CAND2 CAPRIN2 CARD11 CASKIN2 CAST CASZ1 CCAR1 CCAR2 CCDC186 CCDC80 CCDC88A CCDC88B CCDC88C CDAN1 CDC42BPA CDC42BPB CDH4 CDH7 CDHR2 CDK12 CDK13 CDK5RAP2 CELSR1 CELSR2 CELSR3 CEMIP2 CENPE CEP250 CEP350 CEP68 CFAP43 CFAP44 CFH CGNL1 CHAF1A CHD1 CHD2 CHD3 CHD4 CHD5 CHD6 CHD7 CHD8 CHD9 CHL1 CIC CIT CIZ1 CKAP5 CLCN7 CLIP1 CLIP2 CLSPN CLSTN1 CLSTN3 CMYA5 CNOT1 CNOT10 CNOT12 CNTN1 CNTN2 CNTN4 CNTNAP1 CNTNAP2 CNTNAP4 CNTROB COBLL1 COG3 COL11A1 COL11A2 COL12A1 COL14A1 COL16A1 COL17A1 COL18A1 COL1A1 COL1A2 COL27A1 COL2A1 COL3A1 COL4A1 COL4A2 COL4A4 COL4A5 COL4A6 COL5A1 COL5A2 COL5A3 COL6A1 COL6A2 COL6A3 COL7A1 COL9A3 COPA COPB1 CP CPAMD8 CPLANE1 CPS1 CRACD CRAMP1 CRB1 CREBBP CRTC3 CSE1L CSF1R CSMD1 CSMD2 CSMD3 CTCFL CTNND1 CTNND2 CUBN CUL9 CUX1 CUX2 CWC22 DAAM1 DAB2 DAPK1 DCAF6 DCC DCHS1 DCTN1 DDX4 DDX42 DDX60 DENND3 DENND4B DENND5A DENND5B DEPDC5 DHX29 DHX36 DHX37 DHX38 DHX9 DIAPH2 DICER1 DIDO1 DIP2B DIP2C DLC1 DLG5 DLGAP4 DLL1 DMD DMXL1 DMXL2 DNAH1 DNAH10 DNAH12 DNAH14 DNAH2 DNAH3 DNAH5 DNAH6 DNAH9 DNAJC10 DNAJC13 DNAJC6 DNHD1 DNMT1 DNMT3B DOCK10 DOCK11 DOCK2 DOCK4 DOCK5 DOCK7 DOCK8 DOP1A DOP1B DOT1L DPP10 DRC7 DRP2 DSCAM DSCAML1 DSG1 DSP DSPP DST DTNA DYNC1H1 DYNC2H1 DYSF EDRF1 EEA1 EGFLAM EGFR EHMT1 EIF2B5 EIF3A EIF4ENIF1 EIF4G1 EIF4G3 EIF5B ELOA ELP1 EML4 EMSY ENPP2 EP300 EP400 EPB41L3 EPC1 EPG5 EPHA7 EPHA8 EPHB2 EPRS1 EPS15L1 EPS8 ERBB2 ERBB4 ERBIN ERC1 ERC2 ESPL1 EVC2 EXOC2 EXOC4 EXPH5 EXTL3 EYS F5 F8 FAAP100 FAM135A FAM135B FAM13B FAM13C FAM149A FAM171A1 FAM193A FAM20C FAM91A1 FANCA FANCM FASN FAT1 FAT2 FAT4 FBLN1 FBN1 FBN2 FBXO38 FBXW7 FCHO1 FER FES FGD5 FGD6 FGFR2 FGFR4 FHDC1 FHIP1B FHIP2A FHOD3 FLII FLNA FLNB FLNC FLT1 FLT3 FLT4 FMNL1 FN1 FNDC1 FNDC3A FNDC3B FOXM1 FRAS1 FREM2 FRMD4A FRMPD4 FRY FRYL FSTL5 FURIN GAK GALNT10 GANAB GAPVD1 GARRE1 GBF1 GCN1 GIGYF2 GLI2 GLI3 GOLGA2 GOLGA3 GOLGA4 GOLGA5 GOLGB1 GON4L GPATCH8 GRHL3 GRID1 GRID2 GRIK2 GRIK4 GRIK5 GRIN2A GRIN2B GRIN3A GRIP1 GRM1 GRM4 GTF2IRD1 GTF3C1 GTF3C2 GTPBP4 HACE1 HCFC1 HDAC4 HDAC9 HEATR1 HEATR5B HECTD1 HECW1 HECW2 HEG1 HELLS HELZ HERC1 HERC2 HERC3 HHIP HIP1 HIP1R HIPK1 HIRA HIVEP1 HIVEP2 HIVEP3 HMCN1 HOOK1 HR HSPA4 HSPG2 HSPH1 HTT HUWE1 IBTK ICE1 IGF1R IGF2R IGFN1 IGSF1 IGSF3 IKBKB IL22RA1 IL6ST IMMT IMPG2 INCENP INO80 INPP4B INSR INTS1 INTS10 INTS3 INTS6 IPO11 IPO9 IQGAP1 IQSEC1 IREB2 ITGA1 ITGA2B ITGA5 ITGAV ITGAX ITIH4 ITPR1 ITPR2 ITSN1 ITSN2 JADE1 JAG1 JAG2 JAK2 JARID2 JMJD1C JMY KALRN KANK1 KAT6A KAT6B KCNMA1 KCNQ5 KCNT1 KDM3A KDM3B KDM4C KDM5A KDM5C KDM6A KDM6B KDM7A KDR KIAA0319L KIAA1210 KIAA1549 KIDINS220 KIF13A KIF13B KIF1A KIF1B KIF21A KIF23 KIF26B KIF4A KIF5A KIF7 KMT2A KMT2B KMT2C KMT2D KMT2E KNL1 KRI1 KTN1 L1CAM L3MBTL3 LAMA1 LAMA2 LAMA3 LAMA5 LAMB1 LAMB2 LAMC1 LAMC2 LAMC3 LARGE1 LARP1 LARP1B LARP4 LARP4B LATS1 LATS2 LBR LCOR LDB3 LENG8 LEPR LIFR LLGL1 LMO7 LMTK2 LONP1 LRBA LRCH1 LRP1 LRP12 LRP1B LRP2 LRP4 LRP5 LRP6 LRPPRC LRRC7 LRRK1 LRRK2 LRTOMT LSG1 LTBP1 LTBP2 LTN1 LYST LZTS2 MACF1 MADD MAGI1 MAML1 MAML2 MAN2A1 MAP1A MAP1B MAP2 MAP3K1 MAP3K13 MAP3K4 MAP3K5 MAP4 MAP4K2 MAP4K4 MAP7 MAP7D2 MAPK8IP3 MAPKBP1 MARF1 MAST2 MAST4 MBD5 MBTPS1 MCC MCF2L MCM3AP MCM6 MCM8 MDGA2 MDN1 MED1 MED12L MED13 MED13L MED14 MEFV MEGF10 MEGF8 MEIOC MEP1A MET MFN2 MGA MGAT5 MIA2 MIA3 MICAL3 MIER2 MKI67 MMS22L MON2 MPDZ MPHOSPH10 MPHOSPH9 MRC2 MRTFB MSH2 MTMR2 MTMR3 MTMR4 MTOR MTUS1 MTUS2 MUC16 MUC5B MXRA5 MYBPC1 MYCBPAP MYH10 MYH11 MYH14 MYH2 MYH3 MYH7 MYH9 MYLK MYO10 MYO16 MYO18A MYO18B MYO1D MYO1E MYO5A MYO5B MYO5C MYO9A MYO9B MYOCD MYPN MYT1 NAV1 NAV2 NAV3 NBAS NBEA NBEAL1 NCAM2 NCAN NCAPD3 NCAPH NCKAP1 NCKAP5 NCOA1 NCOA2 NCOA3 NCOA6 NCOA7 NCOR1 NCOR2 NEB NEDD9 NEFH NELL2 NEMF NEO1 NEURL4 NEXMIF NF1 NFASC NFAT5 NFATC2 NFATC3 NFRKB NIBAN2 NID1 NID2 NIN NIPBL NLRC5 NLRP3 NOL6 NOP56 NOS1 NOS3 NOTCH1 NOTCH2 NOTCH3 NPAS2 NPNT NRAP NRCAM NRDC NRIP1 NRXN1 NRXN3 NSD1 NSD3 NSUN2 NTRK3 NUMA1 NUP107 NUP133 NUP153 NUP155 NUP160 NUP188 NUP205 NUP214 NUP98 ODAD1 OPA1 OSBPL6 OSBPL7 OTUD4 OXR1 PACS2 PAK6 PALLD PALM2AKAP2 PALS1 PAN3 PAPPA PAPPA2 PARD3 PARD3B PARP14 PARP4 PASD1 PAXIP1 PBRM1 PCDH1 PCDH9 PCF11 PCLO PCM1 PCNT PCNX1 PCNX2 PCSK5 PDCD11 PDCD6IP PDE2A PDE4D PDE4DIP PDGFRA PDGFRB PDZD2 PDZRN4 PEAK1 PER1 PES1 PEX5 PFAS PHACTR3 PHC3 PHEX PHF14 PHF20L1 PHF3 PHIP PHKA2 PHLDB1 PHLDB2 PHLPP2 PHRF1 PIK3C2A PIK3C2B PIK3CD PIK3R4 PIKFYVE PITPNM1 PITPNM2 PITPNM3 PIWIL2 PJA2 PKD1L1 PKD2 PKHD1 PKN2 PKP4 PLCB1 PLCB4 PLCE1 PLCG1 PLCG2 PLCH1 PLEC PLEKHA5 PLEKHA6 PLEKHA7 PLEKHG2 PLEKHH2 PLEKHM1 PLG PLXNA1 PLXNA2 PLXNA3 PLXNA4 PLXNB1 PLXNB2 PLXNB3 PLXNC1 PLXND1 PNPT1 POGZ POLA1 POLR1A POLR2A PPARGC1A PPARGC1B PPFIA1 PPL PPP1R12C PPP1R9A PPP4R1 PPP6R3 PPRC1 PRDM16 PREX1 PRKG1 PRKG2 PRMT2IP PRP4K PRR14L PRRC2A PRRC2B PRRC2C PRUNE2 PSD3 PSMD2 PSME4 PTCH1 PTK2 PTK2B PTK7 PTPDC1 PTPN13 PTPN14 PTPN23 PTPN3 PTPRA PTPRB PTPRC PTPRD PTPRF PTPRG PTPRJ PTPRK PTPRM PTPRN2 PTPRO PTPRS PTPRT PTPRU PTPRZ1 PUM1 PWP2 QSER1 R3HDM1 R3HDM2 RAB3GAP2 RABGAP1 RABGAP1L RAI1 RAI14 RALGAPA1 RALGAPB RALGDS RANBP2 RANBP9 RAP1GAP RAPGEF2 RAPGEF4 RAPGEF6 RASA3 RASAL2 RASGRF1 RB1 RB1CC1 RBBP6 RBL2 RBM25 RBM26 RBM5 RBM6 RC3H1 RC3H2 RELN RERE REST RET REV1 REV3L REXO1 RFC1 RFX4 RGL1 RGS12 RIC1 RICTOR RIF1 RIMBP2 RIMS1 RIMS2 RIPK1 RIPOR2 RLF RNF111 RNF123 RNF17 RNF213 RNF216 RNF6 ROBO1 ROBO2 ROCK1 ROCK2 RP1L1 RPH3A RPRD2 RPTOR RREB1 RRP12 RSF1 RTEL1 RTL1 RTL9 RTTN RUSC2 RYR1 RYR2 RYR3 SACM1L SACS SAGE1 SALL4 SAP130 SART1 SART3 SBF1 SBF2 SBNO1 SCAF11 SCAF4 SCAF8 SCAND3 SCAP SCFD1 SCN11A SCN1A SCN2A SCN3A SCN4A SCN5A SCN9A SCRIB SCUBE1 SCUBE3 SDHA SDK1 SDK2 SEC16A SEC24B SEC24C SEC24D SEC31A SEC63 SEL1L3 SEMA3A SEMA3D SEMA4D SEMA5A SEMA6D SENP6 SETD1A SETD2 SETD3 SETD5 SETDB1 SETX SEZ6L SF3B1 SFMBT2 SFSWAP SH3PXD2A SHPRH SHROOM2 SHROOM3 SIDT2 SIN3A SIPA1L1 SIPA1L2 SLC12A2 SLC12A6 SLC26A3 SLC30A5 SLC44A2 SLC4A1 SLC4A11 SLC4A3 SLC7A14 SLC8A1 SLC8A3 SLC9A9 SLCO4A1 SLIT1 SLIT2 SLIT3 SLK SLMAP SLTM SLX4 SMARCA2 SMARCA5 SMARCAD1 SMARCC1 SMARCC2 SMC2 SMC3 SMC6 SMCHD1 SMG1 SMG6 SMG7 SMURF1 SMURF2 SNRNP200 SON SORBS1 SORCS1 SORCS3 SORL1 SORT1 SOS1 SOS2 SP110 SPAG5 SPAG9 SPATA13 SPECC1 SPECC1L SPEF2 SPEG SPEN SPHKAP SPIRE1 SPTA1 SPTAN1 SPTB SPTBN1 SPTBN2 SPTBN4 SPTY2D1 SRCAP SREBF2 SRGAP3 SRPK2 SRRM2 SSH2 ST14 ST18 STAB2 STAG1 STAM STARD13 STIL STRN3 STXBP5 STXBP5L SUGP2 SUN1 SUPT16H SUPT6H SVEP1 SVIL SWT1 SYCP1 SYCP2 SYNE1 SYNE2 SYNJ1 SYNPO SYNRG SYTL5 TAB2 TACC2 TAF1L TAF4B TAF5L TANC1 TANC2 TAOK2 TASOR TASOR2 TBL3 TCF12 TCF20 TCF3 TCOF1 TDRD1 TDRD5 TDRD7 TECPR2 TECTA TEK TEP1 TET1 TET3 TEX10 TEX11 TEX2 TF TG TGM3 THBS2 THRAP3 THSD7A TIAM1 TIAM2 TJP1 TLL1 TLN1 TLN2 TMEM131 TMEM131L TNC TNIK TNN TNR TNRC6A TNRC6B TNS1 TNS2 TNS3 TOP2B TOPBP1 TP53BP1 TP53BP2 TPP2 TPR TRAK2 TRANK1 TRAPPC10 TRAPPC8 TRERF1 TRIM28 TRIM33 TRIO TRIP11 TRIP12 TRPM3 TRPM6 TRPM7 TRPS1 TRRAP TSC1 TSC2 TSC22D1 TSHZ1 TSHZ2 TSPOAP1 TTC17 TTC21B TTC7B TTK TTN TTYH2 TUBGCP3 TUBGCP6 TULP4 TUT4 TUT7 UBA6 UBAP2 UBAP2L UBE3B UBE3C UBE4A UBN1 UBN2 UBR1 UBR2 UBR3 UBR4 UBR5 UGGT1 UIMC1 ULK1 ULK2 UNC13A UNC13B UNC13C UNC5B UNC5C UNC79 UNC80 UPF2 USF3 USH2A USP19 USP24 USP25 USP28 USP31 USP32 USP33 USP34 USP36 USP37 USP42 USP43 USP47 USP5 USP54 USP7 USP9X USPL1 UTP20 UTRN UVRAG VAV1 VAV3 VCAN VIRMA VLDLR VPS13A VPS13B VPS13C VPS13D VPS16 VPS18 VPS54 VWF WAC WDFY3 WDR33 WDR36 WDR7 WDR75 WNK1 WNK3 WWC1 WWC3 XAB2 XPO5 XPO6 XRN1 XRN2 YEATS2 YLPM1 YTHDC2 ZBED4 ZBTB11 ZBTB21 ZBTB38 ZC3H11A ZC3H11D ZC3H13 ZC3H18 ZC3H4 ZC3H7A ZC3H7B ZFAT ZFC3H1 ZFHX3 ZFHX4 ZFP28 ZFPM2 ZFR ZFYVE16 ZFYVE26 ZFYVE28 ZFYVE9 ZHX2 ZMIZ1 ZMYM4 ZMYM6 ZNF106 ZNF217 ZNF236 ZNF276 ZNF280D ZNF292 ZNF318 ZNF407 ZNF423 ZNF445 ZNF451 ZNF462 ZNF507 ZNF512B ZNF518B ZNF521 ZNF532 ZNF574 ZNF608 ZNF609 ZNF638 ZNF644 ZNF646 ZNF687 ZNF804B ZNF827 ZNFX1 ZSCAN20 ZZEF1 ZZZ3
Column: pgen.1005492.s014.xlsx-Loss_of_Function_Depleted-Loss-of-Function_deficient_genes
Caption: exact test with Benjamini & Hochberg false discovery rate multiple-testing correction (FDR = 1%)[51] (**S4 Data**)  Significantly loss-of-function (LoF) depleted gene list.(XLSX)  Click here for additional data file

Genes (260): AAGAB ABCD1 ACSL4 AFF2 ALX4 ANKRD11 ANOS1 AP1S2 APC APP AR ARHGEF9 ARID1A ARID1B ARSL ARX ASXL1 ATP7A ATRX AUTS2 AVPR2 BAG3 BCOR BMP4 BMPR1A BMPR2 BRCA2 BRWD3 BTK CASK CCNQ CDKL5 CDKN1C CFC1 CHD2 CHD7 CHD8 CHM CHRDL1 CHRNA7 CLCN5 CNTN4 COL1A1 COL2A1 COL4A5 CREBBP CUL4B CYBB DCX DLG3 DMD DMRT1 DYRK1A EBP EDA EDNRB EFNB1 EFTUD2 EHMT1 ELN EMX2 EP300 EXT1 EXT2 EYA1 EYA4 F8 F9 FANCB FBN1 FGD1 FGF10 FGFR1 FLNA FMR1 FOXC1 FOXC2 FOXF1 FOXG1 FOXL2 FOXP1 FRMD7 FTSJ1 FZD4 GATA3 GATA6 GDF5 GK GLA GLI2 GLI3 GLMN GNAS GPC3 GPHN GRIA3 GRIN2B HCCS HNF1B HOXD13 HPRT1 HUWE1 IDS IGF1R IKBKG IL1RAPL1 IRF6 JAG1 KANSL1 KCNQ1 KCNQ2 KDM5C KDM6A KIF11 KMT2A L1CAM LAMP2 LEMD3 LHX4 LMNB1 LMX1B LRP5 MAGEL2 MAGT1 MBD5 MECP2 MEF2C MEIS2 MID1 MITF MNX1 MSX1 MSX2 MTM1 MYCN NDP NF1 NF2 NFIA NHS NIPBL NKX2-5 NLGN4X NOG NR0B1 NR5A1 NRXN1 NSD1 NSDHL NYX OCRL OFD1 OPHN1 OTC OTX2 PAFAH1B1 PAK3 PAX2 PAX3 PAX6 PAX8 PAX9 PCDH19 PDHA1 PGK1 PHEX PHF6 PHF8 PIGA PITX2 PKD1 PKD2 PLP1 PMP22 POLR1D PORCN PQBP1 PRPS1 PRRT2 PTCH1 PTEN PTPN11 RAB39B RAI1 RASA1 RB1 RET RNF135 RP2 RPS19 RPS24 RPS26 RPS6KA3 RS1 RUNX1 RUNX2 SALL1 SALL4 SATB2 SCN1A SCN2A SETBP1 SETD5 SF3B4 SGCE SH2B1 SH2D1A SHANK3 SHH SHOX SIX3 SLC16A2 SLC6A8 SLC9A6 SMAD3 SMAD4 SMARCA4 SMARCB1 SMS SOX10 SOX2 SOX9 SPINK1 SPRED1 SRY STS STXBP1 SYN1 SYNGAP1 TBX1 TBX3 TBX4 TBX5 TCF4 TCOF1 TGFBR1 TGFBR2 TGIF1 TIMM8A TP53 TRAPPC2 TRPS1 TSC1 TSC2 TSPAN7 TWIST1 UBE3A UPF3B VHL WDR45 WT1 XIAP ZDHHC9 ZEB2 ZFPM2 ZIC1 ZIC2 ZIC3 ZIC4 ZNF711
Column: pgen.1005492.s012.xlsx-Data_S2-Gene_Symbol
Caption: as having either “Some evidence for dosage pathogenicity” or “Sufficient evidence for dosage pathogenicity” (**S2 Data**)  ClinGen Genome Dosage Map assessment.(XLSX)  Click here for additional data file

Genes (42): ANK2 ARHGAP5 ASH1L BRD4 BTAF1 CHD2 CHD8 DLL1 DNAJC6 DOT1L EPHB2 FAM91A1 GIGYF2 INTS6 ITGA5 KMT2A KMT2E LARP4B MBD5 MED13 MED13L NCKAP1 NIPBL NOTCH1 NRXN1 PHF3 POGZ RALGAPA1 RALGAPB RANBP2 RB1CC1 SCN1A SCN2A SETD5 SPAG9 STAG1 UBN2 UBR5 VIRMA WDFY3 ZC3H4 ZNF292
Column: pgen.1005492.s010.docx-0-HGNC
Caption: more than a single LoF variant reported among the Exome Variant Server (EVS) [16] (**S5 Table**)  Neuropsychiatric disorder ascertained loss-of-function de novo mutations.This table contains the loss-of-function de novo mutations found among a collection of neuropsychiatric disorder ascertained patients, that both occur in genes that are loss-of-function deficient and have a Euclidean distance from (0,0) ≤ 0.4.(DOCX)  Click here for additional data file

Paper: PMC4557908
